Paper: PMC7832431
Source: Rummagene, which extracts columns of genes from supplementary tables. Genes are given as human symbols even where the study used another organism, and not in the table's order.

Column: Table_1.docx-0-Table_S1_primers_for_qRT-PCR
Caption: Carlsbad, CA, USA to perform qRT-PCR. All of the primer sequences are provided in **Supplementary Table S1**  Click here for additional data file
Genes (7): CCND1, CDK2, CDK4, CDK6, E2F1, KIF26A, TP53

Column: Table_4.docx-0-Table_S4_Primer_sequence_for_transcription_factors_construction_of_overexpression_plasmids
Caption: cloned into the pcDNA3.1 expression vector in our laboratory (Primer sequences are provided in **Supplementary Table S4**)  Click here for additional data file
Genes (7): CREB1, EGR1, ELK1, KLF5, SP1, SP3, TFAP2A
